Paper: PMC12340539
Gene lists read by software from the paper's tables and supplementary files (Rummagene). Names were converted to human gene symbols, whatever the organism studied; row order is not kept.

Column: BRB3-15-e70762-s004.xlsx-Table_S3-Unnamed_5
Genes (730): AARS1, ABCA5, ABCC3, ABCG2, ABL1, ACBD5, ACSL1, ACVR2A, ADAMDEC1, ADAMTSL4, ADAP2, ADCY3, ADI1, ADM, AEBP1, AFF3, AFTPH, AGO2, AGT, AHR, AIF1, AIMP1, AKR1C2, ALCAM, ALDH7A1, ALDOB, ALKBH3, ALKBH5, ALOX12B, ALOX5, ALOX5AP, AMIGO2, ANG, ANGPTL1, ANPEP, ANXA1, ANXA5, APLNR, APOBEC3C, APOBEC3F, AQP3, AQP7, ARC, ARF4, ARG1, ARHGAP12, ARHGAP32, ARHGAP39, ARMC10, ARSJ, ARSL, ASF1A, ASNS, ATF5, ATG10, ATG16L2, ATL1, ATP2A1, ATP5MC3, ATP6V1E1, AURKA, BAG1, BCL2A1, BCL3, BDH1, BET1, BID, BIRC5, BMAL1, BMI1, BMP2, BMPR1A, BNIP3, BPIFB2, BRCA2, BTN2A2, C10orf88, C11orf71, C1QC, C1S, C3, C5AR1, CA9, CABP4, CALCOCO2, CALCRL, CANX, CAPN1, CARHSP1, CASP8, CAV1, CAVIN1, CBS, CCL18, CCL2, CCL5, CCL7, CCN3, CCNA1, CCND1, CCNE1, CCR2, CCR5, CD14, CD163, CD22, CD37, CD44, CD5, CD86, CDC20, CDC26, CDC6, CDCA7L, CDH6, CDIPT, CDK2, CDK4, CDKN1C, CDKN2A, CDKN2C, CFAP100, CFH, CHD7, CHGB, CHI3L1, CHMP5, CHST6, CISD1, CKMT1B, CLEC5A, CMTM3, CNGA3, COL1A1, COL3A1, COL4A1, COL4A2, COMT, CORO6, CPA3, CPE, CPNE9, CRLF1, CRTAC1, CSRP1, CST4, CTIF, CTSD, CUX2, CX3CL1, CXCL1, CXCL10, CXCL11, CXCL9, CXCR3, CXCR4, CYB561D2, CYFIP1, CYGB, DAPK2, DCP2, DDAH2, DES, DGCR8, DIRAS3, DISP2, DKK1, DKK3, DLC1, DLL3, DNAI3, DNAJB6, DPP4, DRAM1, DRC2, DRG2, DSG2, DUSP10, DYNLT3, E2F1, ECE2, ECHS1, EDNRA, EDNRB, EFNB2, EGFR, EIF2AK4, EIF3D, EIF3H, EIF3I, EIF3K, EIF3L, EIF4A2, EIF4E1B, EIF4G3, ELF4, ELF5, ELN, EMC2, EMP1, ENO1, ENPP2, EPCIP, ERBB2, ERCC1, ETV2, EYA3, F2R, FAAH, FABP6, FAM162A, FANCA, FANCD2, FBXO17, FCER1G, FCGR2B, FCGRT, FDPS, FERMT1, FGF14, FGF2, FGF7, FGFR2, FHDC1, FHL2, FKBP1B, FKBP5, FLII, FLNC, FN1, FOSL2, FOXO1, FOXO3, FREM3, FTO, FXYD6, FZD3, FZD7, GABARAP, GABRD, GADD45A, GADD45G, GALM, GALNT4, GALR2, GAPDH, GATA5, GCDH, GCLC, GCLM, GDF11, GDNF, GEMIN5, GHR, GIT2, GKN1, GLA, GLB1, GLIPR1L1, GNG12, GNG13, GNG5, GNGT2, GNL1, GNMT, GNS, GPNMB, GPR162, GPR183, GPX7, GRAP2, GRB10, GRIA2, GRIA3, GRID2, GRIK2, GRM4, GRN, GSK3B, GSTT1, GUCA1A, H2AC8, H3C10, H3C4, HAVCR2, HCK, HDGF, HERC5, HES6, HIP1R, HK2, HK3, HLA-B, HLF, HMGCR, HMX1, HNF4G, HOXA11, HOXA13, HOXA5, HOXB13, HOXB2, HOXB4, HOXB7, HOXC10, HOXC11, HOXD10, HOXD11, HOXD4, HPX, HRH3, HSBP1, HSP90AB1, HSPA1A, HSPA1B, HSPA5, HSPB1, HSPBAP1, HTR2C, HYAL2, IBSP, ICAM1, ID4, IFIH1, IFIT5, IFNGR2, IGF2BP2, IGF2BP3, IGFBP2, IGFBP3, IGFBPL1, IGLL5, IGSF3, IKBKE, IL10, IL10RB, IL13RA2, IL17B, IL17D, IL17RA, IL24, IL4I1, IL6, INHBB, INSL3, IQSEC1, IRF9, IRS2, ISG20, ITGA3, ITGA6, ITGA7, ITGB2, ITGB4, ITGB7, ITPRIPL1, JAG1, JPH3, JUN, KCNB1, KCNF1, KCNJ10, KCNK3, KCNN4, KHDRBS2, KHNYN, KIF11, KLHDC1, KLRC2, KRT19, LAMP2, LARP1, LASP1NB, LBH, LDHA, LDHB, LENG9, LEP, LGALS8, LHX2, LHX6, LIF, LIFR, LMAN2L, LNPEP, LOXL1, LOXL3, LPAR5, LPCAT3, LPIN3, LRRC10, LRRC25, LRRK2, LRRTM2, LSM12, LUZP2, LY6E, LYVE1, MAD2L1, MAP1LC3A, MAP1LC3C, MAP2K3, MAP3K1, MAP3K14, MAP3K5, MAPK3, MAPK8, MAPK8IP1, MAVS, MBP, MCC, MCF2, MDK, MED29, MELK, MEOX2, MEPE, MET, METTL1, MKI67, MLPH, MMP1, MMP14, MMP2, MMP9, MNX1, MRM2, MROH8, MRRF, MSH2, MSI1, MSN, MSTN, MT1E, MT1X, MT3, MTDH, MTMR14, MTMR7, MTPN, MUL1, MX1, MYBPH, MYC, MYCN, MYD88, MYOD1, NAGA, NCAM2, NCBP1, NCKAP5, NCOA4, NDUFB2, NEDD9, NEFL, NEIL3, NELL1, NETO2, NFATC3, NFE2L2, NFIL3, NKX2-5, NKX3-1, NLRC5, NMB, NOL3, NOP2, NOX4, NPC1, NR1D1, NRG1, NRG3, NSUN4, NSUN5, NSUN6, NSUN7, NUDT11, NUDT16, OCLN, OLFM1, OPRK1, OSMR, OTP, OXTR, P4HB, PABPC3, PACSIN1, PAK1, PARVB, PAX6, PCDHB12, PCDHB8, PCNA, PCSK2, PDE8B, PDGFA, PDGFRA, PDK2, PDK3, PDK4, PDPN, PEA15, PGAM2, PGF, PGK1, PGM1, PHB2, PHKG1, PHYHIP, PI15, PICALM, PIK3C2G, PIK3CA, PIK3CB, PKLR, PKM, PLA2G5, PLAT, PLCG1, PLD3, PLEKHA4, PLOD1, PLOD2, PLTP, PML, PNRC2, POLE3, POM121, POMC, PON1, PON2, POSTN, PPARG, PPARGC1A, PPP2CB, PPP2R5A, PPP2R5C, PRKAA2, PRKAR2B, PRKCB, PRKCQ, PRKN, PROM1, PRRG1, PSMC2, PSMC6, PTAFR, PTCRA, PTEN, PTK6, PTPN2, PTPN6, PTPRN2, PXDN, PYGB, RAB33B, RAD18, RANBP17, RAP1B, RB1CC1, RBM15, RBM18, RBMX, RCAN2, RCSD1, RDM1, RFPL4B, RFXAP, RGS16, RHOC, RIPK2, RNF10, RNF185, RNF212, RPA3, RPL12, RPL36A, RPS19, RPS9, RRAGA, RRAGB, RRM2, RTN4, RTP5, RUBCNL, RUNX1, RYR3, S100A10, S100A16, S100A4, S100A8, S100A9, SAMTOR, SAR1A, SAT1, SCARA3, SCG3, SCG5, SCN3A, SDC1, SDC2, SDC4, SDHAF3, SDR16C5, SEMA3G, SEMA5A, SEMA6B, SERPINA3, SERPINE2, SETD2, SEZ6L, SFRP1, SFRP2, SFRP4, SFXN4, SH2B2, SIRPD, SIX1, SLC11A1, SLC12A4, SLC22A6, SLC25A19, SLC25A48, SLC27A3, SLC2A3, SLC2A4, SLC30A7, SLC41A2, SLC9A1, SMOC1, SMURF1, SNAI2, SNCA, SNUPN, SOCS1, SOCS3, SOD2, SP1, SP100, SP110, SPATA6, SPATS2L, SPP1, SSTR1, SSTR2, SSTR3, ST6GAL2, STAM, STAT1, STC1, STEAP2, STEAP3, STIMATE, STMN1, SUCLG1, SUPT20H, SUV39H2, SYK, TAGLN2, TAP1, TAS1R1, TBC1D19, TBC1D5, TBX5, TCIRG1, TCTA, TERT, TGFB1, TGFBR2, THBS2, THBS3, TIMM17A, TIMP4, TMEM233, TMEM237, TMEM26, TMSB15A, TMT1B, TNC, TNFRSF11B, TNFRSF14, TNFRSF1A, TNNT1, TOP2A, TP63, TP73, TPI1, TRIM13, TRIM22, TRIM38, TRIM5, TRIM67, TRMT112, TROAP, TSHR, TSPAN3, TTF2, TTYH3, UBE2N, UBE2NL, UBQLN4, UGCG, ULK1, VAMP8, VAV3, VCAM1, VDAC2, VEGFA, VIM, VTI1B, WDR4, WEE1, WNT6, WT1, WTAP, XIRP2, XRCC2, YTHDC1, YTHDF1, YTHDF2, YTHDF3, YWHAZ, ZBTB16, ZCCHC4, ZKSCAN3, ZNF117, ZNF217, ZNF22, ZNF423, ZSCAN20
